Paper: PMC2882298
Gene lists read by software from the paper's tables and supplementary files (Rummagene). Names were converted to human gene symbols, whatever the organism studied; row order is not kept.

Column: v1.xml-Table_1-Spot_name
Genes (16): ACTR10, CEMIP2, CPT1B, ECE2, ECRG4, GHR, KLF10, LIG1, MAGEH1, MARK2, NFS1, PCDHA7, SKP2, STATH, TUBA1C, VIPR2
